Paper: PMC4042082
Source: Rummagene, which extracts columns of genes from supplementary tables. Genes are given as human symbols even where the study used another organism, and not in the table's order.

Column: DataSheet1.DOCX-0-PCR_Array_Human_Extracellular_Matrix_Adhesion_Molecules_PAHS-013Z_4
Caption: in order to verify scaffold oxygenation as function of bioreactor flow rate (Supplementary Figure **1A**)  Click here for additional data file
Genes (165): ACTB ACTN2 ADAMTS1 ADAMTS13 ADAMTS8 ADGRB1 AKT1 ANG ANGPT1 ANGPT2 ANGPTL4 ANOS1 ANPEP B2M CCL11 CCL2 CCN2 CD44 CDH1 CDH5 CKM CLEC3B CNMD CNTN1 COL11A1 COL12A1 COL14A1 COL15A1 COL16A1 COL18A1 COL1A1 COL4A2 COL4A3 COL5A1 COL6A1 COL6A2 COL7A1 COL8A1 CTNNA1 CTNNB1 CTNND1 CTNND2 CXCL1 CXCL10 CXCL5 CXCL6 CXCL8 CXCL9 ECM1 EDN1 EFNA1 EFNB2 EGF ENG EPHB4 ERBB2 F3 FGF1 FGF2 FGFR3 FLT1 FN1 GAPDH HAND2 HAS1 HGF HIF1A HPRT1 HPSE ICAM1 ID1 IFNA1 IFNG IGF1 IL1B IL6 ITGA1 ITGA2 ITGA3 ITGA4 ITGA5 ITGA6 ITGA7 ITGA8 ITGAL ITGAM ITGAV ITGB1 ITGB2 ITGB3 ITGB4 ITGB5 JAG1 KDR LAMA1 LAMA2 LAMA3 LAMB1 LAMB3 LAMC1 LEP MDK MMP1 MMP10 MMP11 MMP12 MMP13 MMP14 MMP15 MMP16 MMP2 MMP3 MMP7 MMP8 MMP9 NCAM1 NOS3 NOTCH4 NPPA NRP1 NRP2 PDGFA PECAM1 PF4 PGF PLAU PLG PROK2 PTGS1 RPLP0 S1PR1 SELE SELL SELP SERPINE1 SERPINF1 SGCE SPARC SPG7 SPHK1 SPP1 TEK TGFA TGFB1 TGFB2 TGFBI TGFBR1 THBS1 THBS2 THBS3 TIE1 TIMP1 TIMP2 TIMP3 TNC TNF TNNI3 TYMP VCAM1 VCAN VEGFA VEGFB VEGFC VEGFD VTN
